Paper: PMC10318758
Source: Rummagene, which extracts columns of genes from supplementary tables. Genes are given as human symbols even where the study used another organism, and not in the table's order.

Column: 12885_2023_11054_MOESM4_ESM.csv--gup_ensembl_id
Caption: Gene fusion detection in **1**  Additional file 4: Table S1. High confidence tumor-specific gene fusions. Gene fusions for which underlying SVs are resolved with high confidence as tumor-specific or low AF variants. Also included are the gene fusions caused by a composite SV detected by at least two tools (e.g. ASPSCR1--TFE3). See Additional file 3 for column descriptions
Genes (149): TMPRSS15, FBXW4, CCNG2, GARS1, DNAJB6, ARIH1, NME7, OS9, GNA12, KIF1B, NF1, ATP6V1C1, STK40, TENM4, ERBB4, FBLN1, PLXNB1, EWSR1, DNAJC15, SS18, VAT1L, PTPRR, DST, SEPTIN11, TRIP12, RABGAP1L, EVC, ATG7, PCBP3, RAB5C, CPT1A, PTRH1, NDUFS4, NUDT4, RRM2, ALKBH5, ST3GAL3, TP53, PRKD3, CFAP300, TPT1, ZFPM2, CNTN5, ABHD17C, CHST9, UHRF2, ETV6, TCF12, EML4, FGFR1, NFIA, FRS2, ARFGEF1, SERP1, UHRF1, MTAP, SYMPK, ERC1, GALNT16, FAM78B, TANC1, HIVEP3, CCT3, AUNIP, PPP1R37, URGCP, RAD51AP1, PGR, TNK1, RUNX1, TNIP2, TNS1, TECPR2, SIK3, IGSF3, JPT1, PAX3, PCDH9, RAB3IP, ZNF257, RCC1, PPM1L, STRAP, TMEM123, COL14A1, NCOR1, MYO9A, KIF14, TTC23, CPSF6, ZBTB20, PAIP1, PRCP, MTSS1, YAP1, AHNAK, WDR70, ZNF567, SH3BGRL, CNOT2, NUP98, TVP23C-CDRT4, TUBD1, RGS12, SNRPG, FAM114A1, FBXW7, DNAH6, KIF5A, LRIG3, MBOAT2, MFN2, LMNA, PAX7, DUS2, SLC44A1, ANO5, KIAA1549, DNAJB12, MYC, ASPSCR1, ARHGAP42, RUNDC3B, FLI1, ASH1L, HTT, RAB18, UVRAG, ATXN1, ATRX, TOP3A, CCT2, BIRC3, QKI, TOM1L2, GLI2, ATP9A, SGCD, KLHL29, MEF2A, BPTF, PTK2, SAXO6, PPRC1, RB1, AK5, MED14, XPO1, DCAF6

Column: 12885_2023_11054_MOESM4_ESM.csv--gdw_ensembl_id
Genes (131): ADNP, TTI1, WWTR1, HIVEP3, LRRC28, MED12L, CEP126, LRRC8E, USP34, FOXO1, PRCC, PCSK6, CPA4, IGF1R, AKT3, DGKB, CNTN5, PSMB5, KCMF1, ZSWIM7, TTC13, AKAP9, PREX1, PLOD1, DERA, KDM4B, RIC8B, RALB, MICU1, TERT, LPP, GREB1, CPNE6, PKHD1, DHX8, LTBP1, SH3KBP1, LRIG3, NOL11, ZMYND11, HMGA2, NSD1, CFAP300, CCSER1, SUGCT, VMP1, SLC35E3, GAL, MBOAT2, SMG9, FLI1, INSR, DRC8, CFAP299, TFE3, HNMT, SLC9A6, DNER, ATP11C, SHE, CNOT2, NOP53, TARBP1, CCDC169-SOHLH2, PPFIA2, DAPL1, NRXN1, BIRC2, FLCN, MYC, B4GALNT1, PCDH7, WSB1, WDCP, ANO2, RAB8B, DCLK2, KCNJ12, PGR, ETV6, NFATC3, BEST3, BBC3, TOP1MT, HOXA9, UBE4B, OSCP1, PLEKHN1, NNMT, EWSR1, EPHA6, MEF2D, PTPRR, SLC7A7, CSPP1, MYO9A, NTRK1, CREB1, SNX18, NTN1, LSAMP, F5, SACK1E, RAB11FIP4, SSX1, MAP3K4, SAXO6, CPSF6, DTNBP1, ARHGAP42, NOS1AP, BRAF, SLC35F1, CLOCK, BIRC3, TEX9, SLC44A5, ADAM22, DAAM2, LPO, DLG2, MGST1, TACC1, MYRFL, ANGPTL5, GPS2, NTRK3, KCNMB4, RUNX1, FAM193A, SCD
